Paper: PMC12510835
Source: Rummagene, which extracts columns of genes from supplementary tables. Genes are given as human symbols even where the study used another organism, and not in the table's order.

Column: Table1.docx-0-Gene
Genes (29): LATS1, ERCC6, H3C4, RYR2, SHPRH, TP53, ZFHX4, CDKN2A, ERBB2, SDHAF2, FBXW7, RICTOR, SYK, SETD2, FAT3, NF1, YWHAZ, EGFR, MUC16, PIK3CG, APC, PTP4A1, LRP1B, ELF3, MYD88, SHQ1, JAK1, GNA11, TAF15
